Paper: PMC3110769
Gene lists read by software from the paper's tables and supplementary files (Rummagene). Names were converted to human gene symbols, whatever the organism studied; row order is not kept.

Column: v1.xml-Table_2-Known_oncogene
Genes (10): ARNT, CCND1, CDK4, EGFR, ERBB2, MDM2, MET, MYC, NKX2-1, TERT
